Paper: PMC11895967
Source: Rummagene, which extracts columns of genes from supplementary tables. Genes are given as human symbols even where the study used another organism, and not in the table's order.

Column: KJM2-39-254.nxml-TABLE_1-Gene
Genes (5): DUSP1, G6PC1, PCK2, SIK1, ZFP36
